Paper: PMC8588723
Gene lists read by software from the paper's tables and supplementary files (Rummagene). Names were converted to human gene symbols, whatever the organism studied; row order is not kept.

Column: 12864_2021_8114_MOESM1_ESM.xlsx-Table_S6-Unnamed_8
Caption: Functional enrichment analysis was undertaken for each life stage (**Table S1**)  Additional file 1
Genes (7): SOX2 DNMT1 UHRF1 SMARCA4 TBXT TET1 DNMT3A
